Paper: PMC3367974
Source: Rummagene, which extracts columns of genes from supplementary tables. Genes are given as human symbols even where the study used another organism, and not in the table's order.

Column: pone.0037680.s002.docx-0-HGNC_name
Caption: were pooled into 24 sets, where each set targets a single DUB transcript (see **Table S1**)  Deubiquitinases tested in screening procedure. (DOCX)  Click here for additional data file
Genes (22): USP42, USP40, USP20, USP44, USP11, USP39, UCHL3, USP7, UCHL1, USP46, PAN2, USP48, USP30, USP8, USP37, USP54, USP31, USP36, USP38, USP10, USP18, USP24

Column: pone.0037680.s002.docx-0-Ensembl_gene_ID
Caption: were pooled into 24 sets, where each set targets a single DUB transcript (see **Table S1**)  Deubiquitinases tested in screening procedure. (DOCX)  Click here for additional data file
Genes (22): USP38, USP39, USP44, USP12, USP42, PAN2, USP8, USP48, USP37, USP10, USP24, USP30, UCHL3, USP40, UCHL5, USP54, USP11, USP46, USP20, USP36, UCHL1, USP31
